Gene lists read by software from the paper's tables and supplementary files (Rummagene). Names were converted to human gene symbols, whatever the organism studied; row order is not kept.

Genes (15): NDRG2 RMDN2 SULT1A1 GLS2 SULT1A2 GAS2 SCP2 ACSM2A ACSM2B SULT2A1 TTC36 AADAT ECI2 TKFC MMUT
Column: 12859_2025_6193_MOESM1_ESM.pdf-0-Protein

Genes (9): FABP1 PALMD CLEC4G LDHD DDT CYB5A STBD1 ACSM3 ANGPTL3
Column: 12859_2025_6193_MOESM1_ESM.pdf-0-Protein_1

Genes (6): ACSM1 S100A11 EXOC3L4 ACMSD SELENBP1 SULT1A3
Column: 12859_2025_6193_MOESM1_ESM.pdf-0-Protein_2

Genes (15): REEP6 ACAA1 PIPOX CES1 S100A6 TFR2 ALDH4A1 MMAB ETFRF1 AK4 RIDA FXYD1 PCK2 GLYCTK ACBD4
Column: 12859_2025_6193_MOESM1_ESM.pdf-0-Protein_3

Genes (24): PLIN5 VSNL1 ALDH7A1 ESPN PAH CLEC4M SPINT1 ASGR2 CYP2C9 ASGR1 PGRMC1 HAO1 CAPG ACSL1 LYVE1 CYP2E1 PVALB PPP1R1A AS3MT LAMB1 DHRS11 PHYH OIT3 BDH1
Column: 12859_2025_6193_MOESM1_ESM.pdf-0-Protein_4

Genes (5): TINAGL1 ADAP1 GOT2 ATP5F1E BIN1
Column: 12859_2025_6193_MOESM1_ESM.pdf-1-Protein

Genes (6): MAP6D1 NAPEPLD AUH PDE1A EFHD1 ARRB1
Column: 12859_2025_6193_MOESM1_ESM.pdf-1-Protein_2

Genes (21): RBP7 HDAC11 MYO1D SIGLEC1 FBXO2 IQSEC2 SUCLA2 ADCY5 PPM1H TPRG1L PLEKHA1 AK5 SEPTIN4 ASAH1 ATP6V1G2 MBLAC2 STXBP6 MAD2L1 CPNE6 PLCL1 PCSK2
Column: 12859_2025_6193_MOESM1_ESM.pdf-1-Protein_3

Genes (47): PODXL NCAPD2 PRODH OGDHL GLS CEP55 HK1 ME3 SH3GLB2 TMEM167A CD93 CD55 GJA1 RGS14 NECAB1 PEX5L CARNS1 ATP6V1E1 FTH1 SMC2 TGIF1 HSPA12A ALDH2 IGSF8 ATP1B1 PIP4K2A TPPP KCNAB2 FAAH ATP6V1D ENPP2 NSF IQSEC1 MKI67 LYRM9 NQO1 ATP8A1 PCNA IDH3A LYRM1 PRKAR2B RASGRF2 PCSK1N LYNX1 JAM3 CAMKK1 ACO2
Column: 12859_2025_6193_MOESM1_ESM.pdf-1-Protein_4

Genes (6): GPD1 LIMD2 PLIN1 LRRC15 NNMT TMEM119
Column: 12859_2025_6193_MOESM1_ESM.pdf-2-Protein

Genes (6): IL16 RGCC HCLS1 COPZ2 CORO1A RTN1
Column: 12859_2025_6193_MOESM1_ESM.pdf-2-Protein_2

Genes (16): LPXN PYCARD EVL POSTN FN1 CILP COL11A1 S100A11 MXRA5 CTSH FBLN2 MGST1 APBB1IP RBP1 LCP1 FKBP11
Column: 12859_2025_6193_MOESM1_ESM.pdf-2-Protein_3

Genes (26): LCP2 GIMAP2 VCAN MMP11 FAP MT1H FHL3 ARHGDIB TCEAL4 ICAM1 TSPAN8 CTHRC1 COL5A2 CAPG SASH3 ARHGAP30 CNN2 COLEC11 LSP1 COMP TPSAB1 RAC2 CPA3 PPL ITGBL1 FKBP14
Column: 12859_2025_6193_MOESM1_ESM.pdf-2-Protein_4

Paper: PMC12220089
